Paper: PMC10764846
Gene lists read by software from the paper's tables and supplementary files (Rummagene). Names were converted to human gene symbols, whatever the organism studied; row order is not kept.

Column: 43856_2023_428_MOESM4_ESM.xlsx-Sheet1-Macrophages_Gene_Signature
Caption: In a similar way, among the genes identified in HGSOC patients (D0) (Supplementary Data **1**)  Supplementary Data 1
Genes (63): LAIR1, CD300A, CLEC7A, TBXAS1, ADA2, CTSS, ITGAX, LILRB4, CYTH4, C5AR1, C1QB, PLA2G7, FCGR1A, FCER1G, TYROBP, LIPA, CD163, IFI30, SPI1, ITGAM, TLR8, TYMP, MS4A4A, CYBB, LY96, MSR1, TMEM140, CMKLR1, CSF1R, LAPTM5, NR1H3, SLC31A2, PLEKHO2, NCKAP1L, SLC15A3, SLCO2B1, HK3, ADORA3, FPR3, ITGB2, NPL, MS4A7, TNFSF13B, SNX10, C3AR1, SCPEP1, SLAMF8, ATP8B4, FCGR3B, CTSB, MAN2B1, MYO1F, TNFAIP2, IGSF6, MFSD1, VSIG4, FCGR2A, MNDA, DPYD, TRPV2, ADGRE2, GPNMB, TNFRSF1B

Column: 43856_2023_428_MOESM4_ESM.xlsx-Sheet1-Amino_acid_Gene_Signature
Caption: In a similar way, among the genes identified in HGSOC patients (D0) (Supplementary Data **1**)  Supplementary Data 1
Genes (331): PSMB8, GSR, PSMD8, RPL8, RPS14, PSMD4, PSMC1, RPL35, RPL19, GPT, AMD1, CPS1, RPL35A, GLUD2, PSME3, RPL26L1, NDUFAB1, TMLHE, RPL14, TXNRD1, RPS15, PHGDH, PSMD5, PSMB1, PSMD11, IL4I1, RPS11, DBT, RPL12, CTH, ASPG, RPL21, DDC, PSMB5, PSMA6, PCBD1, PSMD1, NQO1, GAMT, ASS1, FAH, KYNU, GOT2, CNDP2, PRODH, PSMA1, GCAT, TDO2, RPL13A, RPS18, SERINC1, TSHB, CKMT2, RPL7, TH, BCKDHB, RPS8, RPS20, MCCC2, RPS27, AZIN2, CRYM, FTCD, GLUL, RPS5, ASL, RPL17, PAPSS2, RPL18A, RPS4X, MTR, KYAT3, GNMT, APIP, SLC25A2, ASNS, RPS21, TYRP1, SERINC4, FAU, BCAT2, UBA52, HNMT, RPL36A, PSMA2, RPS4Y2, RPL37, DAO, IYD, RPL31, ALDH7A1, RPL38, MAT1A, HDC, RPL9, RPL23A, PSMA3, RPL34, GLS2, RPL39L, RPS23, RPS13, BHMT2, LIPT1, GPT2, HGD, BBOX1, OAZ3, PSMA5, IVD, PSMD13, GCLC, RPL41, UROC1, HPD, AIMP2, RPL7A, MCCC1, MARS1, RPS25, PSMD6, DUOX1, SEM1, CGA, PSMD12, PSTK, RPS17, KYAT1, RPL22L1, SEPSECS, ARG1, RPS27L, PSMB7, RPL36, CKM, SMOX, MTRR, PSMB6, AZIN1, GATM, OGDH, ALDH9A1, RPL26, PSME1, DLST, PSMB9, PSME4, DLAT, SCLY, RPS10, IDO2, IARS1, PSMD9, CBS, BCKDK, DCT, GCDH, RPL4, OAT, NAGS, RPL39, SLC45A2, ASRGL1, OTC, CKMT1A, RPL6, RPL15, AUH, LIAS, PSMD2, CARNS1, BCKDHA, PSMB4, GSTZ1, SARS1, PSME2, SQOR, RPS2, PSMB2, PSMB11, NAALAD2, SAT1, PSMD10, ETHE1, SLC6A7, CARNMT1, OAZ2, SERINC5, PSAT1, RPS6, RPL11, GLS, ASPA, RPL10L, EEF1E1, OAZ1, PPM1K, PSMA8, PSPH, TPO, HAO1, OCA2, ALDH6A1, RPLP2, RPS26, SUOX, KMO, GOT1, PSMD7, QDPR, SLC25A15, PAOX, RPLP1, PSMD14, RPS3, SRM, RPL18, DLD, LIPT2, GADL1, RPS16, RPS9, SHMT1, DIO1, RPL3, HAL, CSAD, SLC6A11, PNMT, DBH, NMRAL1, RPL3L, PIPOX, AASS, PSMA4, BCAT1, HIBCH, RARS1, PSMC6, DIO2, RPS7, SLC5A5, RPS12, DUOX2, PSMB3, RPS29, RPL10A, PSMF1, DDO, RPL5, RPL22, BHMT, LARS1, TYR, KARS1, PAH, RPL27, PDHA1, SLC6A12, SLC25A10, AMT, SLC25A21, GLDC, PYCR3, RPL32, RPL37A, PSMD3, SLC6A8, ASMT, RPL29, ENOPH1, HSD17B10, INMT, PSMC5, PYCR1, PSMC4, NNMT, PSMC3, IDO1, PSMA7, RPL36AL, HIBADH, PSMB10, RPS15A, EEFSEC, RPL13, SECISBP2, SLC7A5, GLUD1, RPS19, RPS28, RPS27A, RPL23, ARG2, RPLP0, RPL27A, PYCR2, TAT, TST, RPL30, ALDH4A1, DIO3, SMS, SERINC3, DHTKD1, FOLH1, RPL28, RPL10, TPH2, SLC3A2, ODC1, GCSH, PAPSS1, MRI1, PDHB, PDHX, SERINC2, RPS4Y1, TPH1, PSMC2, DARS1, AMDHD1, RPSA, RPS3A, CDO1, GCLM, GRHPR, MTAP, CKB, RPS24, RPL24
